Paper: PMC9714792 (part 3 of 3)
Gene lists read by software from the paper's tables and supplementary files (Rummagene). Names were converted to human gene symbols, whatever the organism studied; row order is not kept.

Column: jciinsight-7-153471-s111.xlsx-Markers-Unnamed_7
Caption: Supplemental table 4
Genes (2207): A1BG, A2M, A4GALT, AASDH, AASS, ABCA10, ABCA6, ABCA8, ABCA9, ABCC9, ABHD14A, ABI3BP, ABL1, ABL2, ABLIM1, ABTB1, ACAA2, ACKR3, ACKR4, ACTA1, ACTA2, ACTB, ACTC1, ACTG1, ACTG2, ACTN1, ACTN2, ACTN4, ACTR2, ACTR3, ACVRL1, ACYP1, ADA, ADAM15, ADAM17, ADAM33, ADAMTS1, ADAMTS2, ADAMTS4, ADAMTS5, ADAMTS8, ADAMTS9, ADAMTSL2, ADAMTSL3, ADAMTSL4, ADARB1, ADCY3, ADD3, ADGRD1, ADGRE5, ADGRF5, ADH1B, ADIRF, ADM, AEBP1, AEBP2, AGT, AGTRAP, AHCYL1, AHNAK2, AIF1L, AIG1, AK1, AKAP1, AKAP12, AKAP13, AKAP6, AKAP9, AKIRIN1, AKR1B1, AKR1C1, AKR1C3, ALCAM, ALDH1A1, ALDH1A2, ALDH1B1, ALDH2, AMD1, AMIGO2, ANAPC15, ANAPC16, ANG, ANGPT1, ANGPT2, ANGPTL1, ANGPTL2, ANGPTL5, ANK2, ANKH, ANKRD10, ANKRD12, ANKRD26, ANKRD37, ANKS1A, ANO1, ANP32B, ANTXR1, ANTXR2, ANXA1, ANXA11, ANXA2, ANXA5, ANXA6, AOC3, AOPEP, AOX1, AP1S2, AP2A1, AP2B1, APBB1IP, APCDD1, APH1A, APOC1, APOD, APOE, APOL3, APOLD1, APP, APRT, AQP1, AR, ARF1, ARF4, ARHGAP10, ARHGAP12, ARHGAP18, ARHGAP29, ARHGAP6, ARHGDIB, ARHGEF17, ARHGEF25, ARHGEF26, ARHGEF7, ARHGEF9, ARID5A, ARL3, ARL4A, ARL4D, ARL6IP4, ARL6IP5, ARLN, ARPC1A, ARPC1B, ARPC2, ARPC3, ARPC4, ARPC5, ARPP19, ARRDC2, ARRDC3, ARSA, ART4, ASAH1, ASB2, ASPH, ASPN, ATF3, ATF5, ATP1A1, ATP1A2, ATP2A2, ATP5F1A, ATP5F1B, ATP5F1C, ATP5F1D, ATP5F1E, ATP5IF1, ATP5MC1, ATP5MC2, ATP5MC3, ATP5ME, ATP5MF, ATP5MG, ATP5MJ, ATP5MK, ATP5PB, ATP5PD, ATP5PF, ATP5PO, ATP6AP2, ATP6V0E1, ATP6V1E1, ATP6V1G1, ATP8B1, ATRAID, ATRX, AVPI1, AVPR1A, AXL, AZI2, B2M, B3GNT2, B4GALT1, BACE2, BAG2, BANF1, BASP1, BAX, BAZ1A, BAZ2B, BBLN, BBX, BCAM, BCAP29, BCAR1, BCAS3, BCAT1, BCHE, BCL3, BCL6, BDH2, BEX3, BEX4, BGN, BHLHE40, BICC1, BIN1, BLOC1S2, BLTP1, BLVRA, BLVRB, BMP1, BNC2, BNIP3, BNIP3L, BOC, BORCS7, BRI3, BRIX1, BRK1, BRWD1, BST1, BST2, BTC, BTG1, BTG2, BTG3, BTN3A2, BUD23, BZW1, C11orf96, C12orf57, C12orf75, C15orf61, C16orf89, C17orf58, C1GALT1, C1GALT1C1, C1QB, C1QC, C1QTNF1, C1QTNF3, C1QTNF7, C1R, C1RL, C1S, C1orf198, C1orf21, C1orf54, C1orf56, C2, C3, C3orf70, C5orf15, C5orf24, C5orf46, C7, C8orf33, CA11, CA3, CAB39L, CABIN1, CACNA1C, CACNA1D, CADM1, CADM3, CALCOCO1, CALCOCO2, CALCRL, CALD1, CALHM2, CALM1, CALM2, CALM3, CALR, CALU, CAMK2G, CAMK2N1, CAMTA1, CANX, CAP1, CAP2, CAPZA2, CAPZB, CARD16, CARD19, CARHSP1, CARMIL1, CASP4, CASQ2, CAV1, CAV2, CAVIN1, CAVIN2, CAVIN3, CBLB, CBR3, CBX6, CCBE1, CCDC102B, CCDC107, CCDC14, CCDC3, CCDC6, CCDC69, CCDC71L, CCDC80, CCDC90B, CCL18, CCL2, CCL3, CCL3L1, CCL4, CCL4L2, CCL5, CCN1, CCN2, CCN5, CCNB1IP1, CCND1, CCND3, CCNI, CCNL1, CCPG1, CCS, CCSER2, CCT8, CD109, CD14, CD151, CD200, CD248, CD302, CD320, CD34, CD4, CD40, CD44, CD46, CD55, CD59, CD63, CD68, CD69, CD74, CD82, CD9, CD99, CDC37, CDC37L1, CDC42, CDC42EP2, CDC42EP3, CDC42EP4, CDC42SE1, CDC73, CDH11, CDH13, CDH6, CDIPT, CDK2AP2, CDKN1A, CDKN1B, CDKN1C, CDO1, CDS2, CEBPB, CEBPD, CELF2, CENPC, CEP85L, CERCAM, CERS2, CES1, CFAP36, CFD, CFH, CFL1, CFL2, CFLAR, CH25H, CHCHD10, CHCHD2, CHD1, CHD4, CHDH, CHEK2, CHI3L2, CHIC2, CHID1, CHLSN, CHMP1B, CHMP3, CHMP4A, CHPF, CHPT1, CHRAC1, CHRD, CHRDL1, CHST12, CHURC1, CIB1, CIBAR1, CILP, CIMAP1B, CITED2, CKAP4, CKB, CKS1B, CLEC11A, CLEC2B, CLIC1, CLIC2, CLIC4, CLMN, CLMP, CLN3, CLU, CMKLR1, CMTM3, CNBP, CNIH4, CNN1, CNN2, CNOT8, CNTFR, COBLL1, COL15A1, COL16A1, COL18A1, COL1A1, COL1A2, COL21A1, COL3A1, COL4A1, COL4A2, COL5A2, COL6A1, COL6A2, COL6A3, COL8A1, COLEC12, COMMD6, COMT, COPS6, COPS9, COQ10B, CORO1C, COX14, COX17, COX20, COX4I1, COX4I2, COX5B, COX6A1, COX6C, COX7A1, COX7A2, COX7B, COX7C, COX8A, COXFA4, COXFA4L2, CPE, CPED1, CPM, CPQ, CPVL, CPXM2, CRABP2, CREG1, CRELD2, CREM, CRIM1, CRIP1, CRIP2, CRISPLD1, CRISPLD2, CRTAC1, CRY2, CRYAB, CRYZL1, CSDC2, CSDE1, CSF1, CSPG4, CSRNP1, CSRP1, CSRP2, CST3, CST6, CSTA, CSTB, CTHRC1, CTNNAL1, CTNNB1, CTPS1, CTSA, CTSB, CTSC, CTSD, CTSF, CTSH, CTSK, CTSL, CTSO, CTSZ, CTTN, CXCL12, CXCL14, CXCL2, CXCR4, CYB561A3, CYB5A, CYB5R3, CYBA, CYBRD1, CYCS, CYFIP2, CYGB, CYP1B1, CYP27A1, CYP4B1, CYP7B1, DAAM1, DAB2, DACT3, DAD1, DAPK3, DBI, DBN1, DCLK1, DCN, DCTN3, DCXR, DDAH2, DDIT3, DDIT4, DDOST, DDR2, DDX21, DDX5, DECR1, DENND2B, DENND3, DENR, DEPP1, DES, DGKG, DGKH, DHCR7, DHRS3, DIAPH2, DIXDC1, DKK3, DLD, DMAC1, DMAC2, DMD, DMKN, DMPK, DNAAF9, DNAJB1, DNAJB4, DNAJB5, DNAJB6, DNAJB9, DNAJC1, DNAJC15, DNAJC3, DNASE2, DNPH1, DOCK4, DPP7, DPT, DPY19L4, DPYSL2, DRAM1, DRAP1, DSE, DST, DSTN, DTNA, DTX3, DUSP1, DUSP14, DUSP23, DUSP26, DUSP3, DUSP6, DYNC1I2, DYNLL1, DYNLRB1, DYNLT1, DYNLT3, EBF1, ECH1, ECHDC2, ECM1, ECM2, ECRG4, EDEM2, EDF1, EDIL3, EDNRA, EDNRB, EEF1A1, EEF1B2, EFEMP1, EFEMP2, EFHD1, EGFL6, EGFLAM, EGFR, EGR1, EHD1, EHD2, EHD4, EIF1, EIF1AY, EIF1B, EIF2S3, EIF3H, EIF3L, EIF4A1, EIF4A2, EIF4B, EIF4G2, EIF5, EIF5B, ELMO1, ELOB, ELOC, EMC10, EMC3, EMC7, EMD, EMILIN2, EMP1, EMP3, ENAH, ENDOD1, ENG, ENPEP, ENPP2, ENTPD1, EPAS1, EPB41L3, EPC1, EPDR1, EPHX1, EPS8, ERG, ERG28, ERLEC1, ERP44, ERV3-1, ESAM, ESD, ETF1, ETFRF1, ETS2, ETV1, EVI2A, EXOC1, EZR, F10, F2R, F3, FABP3, FABP4, FABP5, FADS3, FAIM2, FAM107A, FAM107B, FAM114A1, FAM13C, FAM162B, FAM180B, FAM217B, FAM228B, FAM3C, FAP, FAU, FAXDC2, FBLIM1, FBLN1, FBLN2, FBLN5, FBN1, FBP1, FBXO32, FBXW5, FCGRT, FERMT2, FGD4, FGF7, FGFR1, FGFR4, FGL2, FHL1, FHL2, FHL5, FILIP1, FILIP1L, FKBP10, FKBP11, FKBP4, FKBP5, FKBP7, FKBP9, FLNA, FLNC, FLRT2, FMC1, FMO2, FMO3, FMOD, FN1, FNDC1, FNIP2, FOS, FOSB, FOSL1, FOSL2, FOXC1, FOXC2, FOXO3, FOXP1, FOXS1, FRAS1, FRMD4A, FRMD4B, FRY, FRZB, FSTL1, FSTL3, FTH1, FTL, FUCA2, FXYD1, FXYD5, FXYD6, FYN, G0S2, GABARAPL1, GABPB1, GADD45A, GADD45B, GADD45G, GALNT15, GAP43, GAPDH, GAS1, GAS6, GAS7, GASK1A, GASK1B, GATAD1, GBP2, GCHFR, GDF15, GDI2, GFPT2, GFRA1, GGT5, GHITM, GIGYF2, GJA1, GJA4, GJA5, GJC1, GLB1, GLG1, GLIPR1, GLRX, GLS, GLT8D1, GLT8D2, GLUD1, GLUL, GMDS, GMPR, GNAI1, GNAI2, GNAS, GNB2, GNG11, GNG12, GNG2, GNG5, GNL3, GNPNAT1, GOLGB1, GOLIM4, GOLM1, GPATCH4, GPC1, GPC3, GPM6B, GPNMB, GPR183, GPRC5A, GPRC5C, GPSM2, GPX1, GPX3, GPX4, GPX8, GRAMD2B, GRN, GSN, GSTM3, GSTM5, GSTO1, GUCY1A1, GUK1, GUSB, GYG1, H2AC25, H2AZ1, H3-3A, H3-3B, H6PD, HACD1, HADH, HADHB, HAPLN3, HAS1, HAS2, HCFC1R1, HDAC5, HDAC7, HDGFL3, HDLBP, HEG1, HERC2, HERPUD1, HES1, HES4, HEXA, HEXB, HEY2, HEYL, HIC1, HIF3A, HIGD1A, HIGD1B, HIGD2A, HIKESHI, HINT1, HIPK2, HK1, HLA-A, HLA-B, HLA-C, HLA-DPA1, HLA-DPB1, HLA-DQA1, HLA-DQB1, HLA-DRA, HLA-DRB1, HLA-DRB5, HLA-E, HLA-F, HM13, HMCN1, HMGB1, HMGN2, HNRNPA0, HNRNPA1, HNRNPA2B1, HNRNPA3, HNRNPF, HNRNPH3, HOPX, HP, HP1BP3, HPRT1, HRH2, HSD11B1, HSD17B11, HSD17B14, HSD3B7, HSDL2, HSP90AA1, HSP90AB1, HSP90B1, HSPA1A, HSPA1B, HSPA2, HSPA8, HSPB1, HSPB2, HSPB7, HSPB8, HSPH1, HTRA1, HTRA3, HYCC1, HYCC2, IBSP, ICAM1, ID1, ID2, ID3, ID4, IDH2, IDI1, IER2, IER3, IFI16, IFI27, IFI27L2, IFI35, IFI44L, IFI6, IFITM1, IFITM2, IFITM3, IFNGR1, IFNGR2, IGF1, IGF2, IGF2BP2, IGFBP2, IGFBP3, IGFBP4, IGFBP5, IGFBP6, IGFBP7, IGSF10, IK, IL10RB, IL15RA, IL18, IL1B, IL1R1, IL32, IL34, IL6, IL6ST, ILK, ING2, INHBA, INMT, INPP4B, IQGAP1, IQSEC1, IRAG1, IRF1, IRS2, ISCU, ISG15, ISLR, ISYNA1, ITGA1, ITGA10, ITGA2, ITGA5, ITGA7, ITGA8, ITGAE, ITGAV, ITGB1, ITGB1BP1, ITGBL1, ITIH3, ITIH5, ITM2A, ITM2B, ITM2C, ITPR1, JADE1, JAG1, JAK2, JCAD, JMJD1C, JPT1, JTB, JUN, JUNB, JUND, KALRN, KANK1, KANK2, KANK3, KANSL1, KAT6B, KCNA5, KCNAB1, KCNE4, KCNK15, KCNK6, KCNMA1, KCNMB1, KCNS3, KCTD10, KDELR2, KDELR3, KDM6B, KDR, KDSR, KIAA0040, KIAA0408, KIF16B, KIF1C, KIF5B, KITLG, KLF10, KLF13, KLF2, KLF3, KLF4, KLF6, KLF9, KLHL23, KLHL24, KPNA2, KRT10, KRT14, KRT17, KRT18, KRT8, KRTCAP2, KTN1, LAMA2, LAMA4, LAMA5, LAMB1, LAMC1, LAMP1, LAMP2, LAP3, LAPTM4A, LAPTM5, LARP6, LAYN, LBH, LBR, LCOR, LDB3, LDHA, LDHB, LDOC1, LEMD2, LEPR, LEPROTL1, LETMD1, LGALS1, LGALS3, LGALS3BP, LGALSL, LGI4, LGR6, LHFPL6, LIFR, LIMA1, LIMCH1, LIMD1, LIMS1, LIMS2, LITAF, LIX1L, LMAN1, LMAN2, LMCD1, LMNA, LMO3, LMO4, LMO7, LMOD1, LOX, LOXL1, LPAR1, LPL, LPP, LRP1, LRPAP1, LRRC17, LRRC32, LRRFIP1, LRRFIP2, LRRN3, LRRN4CL, LSAMP, LSM7, LSP1, LTBP1, LTBP2, LTBP4, LTC4S, LUC7L3, LUM, LURAP1L, LUZP1, LXN, LY6E, MACF1, MAF, MAF1, MAGED1, MAGED2, MAL, MAMDC2, MAN1A1, MAN1C1, MAOA, MAOB, MAP1A, MAP1B, MAP1LC3B, MAP3K13, MAP3K20, MAP3K7CL, MAP3K8, MAP4, MAP7D3, MAPRE1, MAPRE2, MARCHF3, MARCKS, MAT2A, MATN2, MBD5, MBNL1, MBTD1, MCAM, MCL1, MCOLN3, MCRIP1, MCUB, MDK, MEDAG, MEF2C, MEOX2, MESD, METTL26, METTL5, MFAP2, MFAP4, MFAP5, MFGE8, MFSD1, MGAT1, MGLL, MGP, MGST1, MGST2, MGST3, MICAL1, MICAL2, MID1IP1, MIDN, MLF2, MLLT11, MME, MMP14, MMP19, MMP2, MMP23B, MMP24OS, MOB2, MOB4, MORF4L1, MORF4L2, MOXD1, MPRIP, MPST, MPZL1, MRAP2, MRC2, MRFAP1, MRGPRF, MRPL18, MRPL20, MRPL33, MRPL52, MRPS6, MSC, MSN, MSRB1, MSRB3, MT-ATP6, MT-CO1, MT-CO2, MT-CO3, MT-ND1, MT-ND2, MT-ND3, MT-ND5, MT1A, MT1E, MT1F, MT1G, MT1M, MT1X, MT2A, MTCH1, MTHFD1L, MTHFD2, MTLN, MTREX, MTSS1, MTUS1, MVP, MX1, MXI1, MXRA5, MXRA8, MYADM, MYC, MYCBP2, MYDGF, MYH10, MYH11, MYH9, MYL12A, MYL12B, MYL6, MYL9, MYLIP, MYLK, MYO10, MYO1B, MYO1C, MYO1D, MYOC, MYOCD, MYOZ1, MYRFL, MZT2B, NAA10, NAMPT, NAP1L1, NAV1, NBDY, NBL1, NCOA7, NCOR2, NCSTN, NDN, NDRG1, NDRG2, NDUFA1, NDUFA12, NDUFAF8, NDUFB10, NDUFB4, NDUFB7, NDUFB8, NDUFC1, NDUFS5, NEBL, NECTIN2, NEDD9, NEGR1, NENF, NES, NET1, NEU1, NEXN, NFASC, NFATC1, NFE2L2, NFIA, NFIB, NFIC, NFIX, NFKBIA, NFKBIZ, NFYB, NHERF2, NHLRC3, NIBAN1, NICOL1, NID1, NIPSNAP3A, NKD1, NKD2, NME1, NME4, NNMT, NOL3, NOP16, NOP53, NOP58, NOTCH3, NOVA1, NOX4, NPC2, NPDC1, NPEPPS, NPM1, NPNT, NPTN, NPY1R, NQO1, NR2F1, NR2F2, NR4A1, NRBF2, NRGN, NRP1, NRP2, NSA2, NSRP1, NT5DC1, NT5DC2, NT5E, NTF3, NTN4, NTRK2, NTRK3, NUAK1, NUCB2, NUCKS1, NUCLEOLIN, NUDC, NUDT4, NUDT5, NUPR1, NUTF2, NXT1, OAF, OAZ2, OCIAD2, ODAD3, OFD1, OGA, OLA1, OLFML1, OLFML2B, OLFML3, OMD, OS9, OSR1, OSR2, OSTC, P3H3, P4HA2, P4HB, PABIR1, PABPC1, PACSIN2, PACSIN3, PAG1, PALLD, PALM, PAMR1, PAPSS2, PARK7, PARM1, PAWR, PAXX, PBX1, PBXIP1, PCBD1, PCDH7, PCGF5, PCIF1, PCNP, PCNX4, PCOLCE, PCOLCE2, PCSK5, PCSK7, PCYOX1, PDAP1, PDCL3, PDE1A, PDE3A, PDE4D, PDE4DIP, PDE5A, PDGFA, PDGFD, PDGFRA, PDGFRB, PDGFRL, PDIA3, PDIA4, PDK4, PDLIM1, PDLIM3, PDLIM4, PDLIM5, PDLIM7, PDPN, PDZRN3, PEA15, PEAK1, PEBP1, PFDN5, PFKP, PFN1, PFN2, PGD, PGF, PGM3, PGM5, PGRMC1, PGRMC2, PHACTR2, PHACTR3, PHF14, PHF19, PHGDH, PHLDA1, PHLDA2, PHLDB1, PHYHIP, PHYKPL, PI16, PICALM, PID1, PIEZO2, PIGT, PIK3R1, PILRB, PIM1, PIM3, PIN1, PIP4P2, PITPNB, PJA2, PKIG, PKM, PKN2, PLA2G2A, PLA2G5, PLAAT4, PLAC9, PLAGL1, PLAT, PLAUR, PLBD1, PLCE1, PLD3, PLEC, PLEKHA4, PLEKHA5, PLEKHH2, PLEKHO1, PLIN2, PLK3, PLN, PLP2, PLPP1, PLPP3, PLS3, PLSCR1, PLSCR4, PLTP, PLXDC2, PMEPA1, PMP22, PNRC1, PNRC2, PODN, PODXL, POLR2I, POLR2J3, POLR2L, POSTN, PPA1, PPDPF, PPFIBP1, PPIA, PPIB, PPIC, PPM1K, PPOX, PPP1CB, PPP1R11, PPP1R12A, PPP1R12B, PPP1R12C, PPP1R14A, PPP1R15A, PPP1R2, PPP1R3C, PPP2R1A, PPP2R2A, PPP2R5A, PPP3CA, PRCP, PRDM6, PRDX4, PRDX5, PRDX6, PRELP, PRG4, PRKCSH, PRKG1, PRMT2, PRMT9, PROCR, PROS1, PRPS2, PRR13, PRRX1, PRRX2, PRSS23, PRUNE2, PSAP, PSMA4, PSMB4, PSMB6, PSMB8, PSMC3, PSME2, PTEN, PTGDS, PTGER4, PTGES, PTGES2, PTGES3, PTGIR, PTGIS, PTGS2, PTK2, PTK7, PTMA, PTMS, PTN, PTP4A2, PTP4A3, PTPA, PTPN11, PTPRA, PTPRS, PTTG1IP, PTX3, PXK, PYGB, QSOX1, R3HCC1, RAB11B, RAB13, RAB20, RAB31, RAB32, RAB4A, RAB7A, RAB8B, RABGAP1, RABGGTB, RACK1, RAD23A, RAI14, RAI2, RALY, RAMP1, RAMP2, RAP1A, RAP1B, RAPGEF5, RAPH1, RARA, RARB, RARRES1, RARRES2, RASAL2, RASD1, RASGEF1B, RASGRP2, RASL12, RASSF3, RBBP7, RBM39, RBMS1, RBMS3, RBP1, RBPJ, RBPMS, RBPMS2, RCAN1, RCAN2, RCN3, RDH10, RECK, REEP3, RERG, RERGL, REX1BD, REXO2, RFK, RGCC, RGMA, RGN, RGS1, RGS10, RGS16, RGS2, RGS3, RGS5, RHOA, RHOB, RHOBTB3, RHOC, RHOJ, RHOQ, RILPL2, RIMKLB, RIN2, RND3, RNF11, RNF115, RNF13, RNF20, RNF216, RNH1, ROBO2, ROBO3, ROCK1, ROCK2, RORA, RPF2, RPL10A, RPL12, RPL13, RPL14, RPL15, RPL17, RPL18, RPL18A, RPL19, RPL21, RPL22, RPL23, RPL23A, RPL24, RPL26, RPL27, RPL27A, RPL28, RPL3, RPL30, RPL31, RPL32, RPL36A, RPL36AL, RPL37, RPL37A, RPL38, RPL39, RPL4, RPL41, RPL5, RPL6, RPL7A, RPL9, RPLP0, RPLP1, RPLP2, RPN2, RPS10, RPS11, RPS12, RPS15A, RPS16, RPS17, RPS19, RPS2, RPS20, RPS21, RPS23, RPS24, RPS25, RPS26, RPS27A, RPS27L, RPS28, RPS29, RPS3, RPS3A, RPS4X, RPS6, RPS7, RPS9, RPSA, RRAD, RRAGC, RRAS, RRBP1, RSBN1L, RSL24D1, RSPO3, RSRP1, RSU1, RTF2, RTL8A, RTL8C, RTN1, RTN3, RTN4, RTRAF, RXYLT1, S100A10, S100A11, S100A13, S100A16, S100A4, S100A8, S100A9, S1PR2, SAA1, SACS, SAMD11, SAMHD1, SAR1A, SARAF, SAT1, SAT2, SBDS, SBSPON, SCARA5, SCARB2, SCGB1A1, SCN1B, SCN7A, SCO2, SCOC, SCP2, SCPEP1, SCRG1, SCUBE3, SDCBP, SDF4, SEC11A, SEC14L2, SEC22B, SELENBP1, SELENOF, SELENOH, SELENOK, SELENOM, SELENOP, SELENOS, SELENOT, SELENOW, SEM1, SEMA3B, SEMA3C, SEPTIN11, SEPTIN4, SEPTIN7, SERF2, SERP1, SERPINB1, SERPINB6, SERPINE1, SERPINE2, SERPINF1, SERPING1, SERPINI1, SERTAD1, SESTD1, SETD3, SFRP1, SFRP2, SFRP4, SFT2D1, SFTPC, SGCA, SGCD, SGCE, SGCG, SH3BGR, SH3BGRL, SH3BGRL3, SH3BP5, SH3D19, SH3GL1, SH3GLB1, SH3KBP1, SHISA4, SHPRH, SIRPA, SIVA1, SKAP2, SKIL, SKP1, SLC14A1, SLC16A7, SLC19A2, SLC1A5, SLC20A1, SLC20A2, SLC22A3, SLC25A25, SLC25A3, SLC25A37, SLC25A4, SLC25A6, SLC29A1, SLC2A3, SLC35E3, SLC37A3, SLC38A1, SLC38A10, SLC38A2, SLC38A5, SLC39A14, SLC39A4, SLC39A7, SLC3A2, SLC40A1, SLC41A3, SLC43A3, SLC44A2, SLC7A2, SLF2, SLIRP, SLIT2, SLIT3, SLMAP, SLPI, SLX9, SMAD3, SMARCD3, SMARCE1, SMC4, SMDT1, SMIM10, SMIM12, SMIM14, SMIM26, SMIM3, SMIM30, SMIM7, SMOC1, SMOC2, SMPD1, SMPDL3A, SMTN, SNAI2, SNAPC1, SNCA, SNCG, SNRPB, SNRPN, SNX21, SNX3, SNX7, SNX9, SOAT1, SOCS3, SOD1, SOD2, SOD3, SON, SORBS1, SORBS2, SORT1, SOX4, SP100, SP110, SPARC, SPARCL1, SPART, SPATA6, SPECC1, SPECC1L, SPEG, SPINT2, SPOCK1, SPON1, SPON2, SPOP, SPP1, SPPL2A, SPRY1, SPRY2, SPSB1, SPTBN1, SPTLC1, SPTSSA, SQOR, SQSTM1, SREBF1, SRGN, SRM, SRP14, SRPX, SRPX2, SRRM2, SRSF5, SRSF7, SS18L2, SSB, SSR2, SSR3, SSR4, ST13, ST3GAL4, ST3GAL5, ST6GAL2, ST6GALNAC6, STAT3, STEAP1, STEAP2, STEAP4, STK17B, STK38L, STMN1, STMP1, STOM, STX7, STXBP1, STXBP4, STXBP6, SUB1, SUGCT, SULF1, SULT1A1, SUMF2, SUMO3, SUN1, SURF4, SUSD2, SUSD5, SVEP1, SVIL, SVIP, SYF2, SYNC, SYNE1, SYNE2, SYNGR1, SYNGR2, SYNM, SYNPO, SYNPO2, SYPL1, SYTL2, TACC1, TAF15, TAGLN, TAGLN2, TAMM41, TANK, TAPBPL, TAX1BP1, TAX1BP3, TBC1D1, TBCA, TBCB, TBX2, TBX3, TC2N, TCEA3, TCEAL1, TCEAL2, TCEAL3, TCEAL4, TCEAL9, TCF12, TCF21, TCF4, TCIM, TCN2, TCTN1, TEAD1, TENT5A, TES, TFG, TFPI, TGFB1, TGFB1I1, TGFB3, TGFBI, TGFBR2, TGFBR3, TGIF1, TGM2, THBS1, THBS2, THBS3, THRA, THSD4, THUMPD2, THY1, TIMM13, TIMP1, TIMP2, TIMP3, TINAGL1, TIPARP, TJP1, TJP2, TLE1, TLE4, TLE5, TLN1, TLNRD1, TM2D1, TM4SF1, TMA16, TMBIM1, TMBIM4, TMBIM6, TMCO1, TMED10, TMED3, TMED9, TMEM100, TMEM119, TMEM14C, TMEM165, TMEM176A, TMEM176B, TMEM179B, TMEM204, TMEM205, TMEM243, TMEM258, TMEM38B, TMEM45A, TMEM47, TMEM50A, TMEM59, TMEM70, TMEM71, TMEM9, TMEM91, TMEM98, TMEM9B, TMSB10, TMSB4X, TMT1A, TNC, TNFAIP2, TNFAIP3, TNFAIP6, TNFAIP8, TNFRSF11B, TNFRSF12A, TNFRSF1A, TNFSF10, TNFSF13B, TNS1, TNS2, TNS3, TNXB, TOB1, TOGARAM1, TOMM20, TOMM7, TP53I11, TP53I3, TPBG, TPCN1, TPD52L1, TPD52L2, TPGS2, TPM1, TPM2, TPM3, TPM4, TPPP3, TPST1, TPT1, TRAK2, TRAM1, TRAPPC1, TRAPPC2B, TRIB1, TRIM47, TRIOBP, TRIP10, TRIR, TSC22D1, TSC22D3, TSHZ2, TSKU, TSPAN2, TSPAN4, TSPAN8, TSPAN9, TSPO, TSTD1, TTC3, TTLL7, TUBA1B, TUBA4A, TUBB, TWIST2, TWSG1, TXLNG, TXN, TXNDC12, TXNIP, TXNRD1, TYMP, TYROBP, UACA, UAP1, UBA2, UBA52, UBE2D2, UBE2D3, UBE2H, UBE2L6, UBL3, UBL5, UBXN1, UBXN4, UCHL1, UCP2, UFD1, UGDH, UGP2, ULK4, UNC45A, UNC5B, UQCR11, UQCRB, UQCRC1, UQCRH, UQCRQ, USP18, USP2, USP53, UTP11, UTRN, UVRAG, VAMP2, VAMP5, VAPA, VASN, VASP, VAT1, VCAM1, VCAN, VCL, VDAC2, VEGFA, VEGFB, VEGFD, VGLL3, VIM, VIT, VKORC1, VMP1, VPS29, VSIR, VTN, WASHC1, WASHC3, WASHC4, WDR1, WDR45, WFDC1, WFS1, WIPI1, WNT2, WSB1, WTAP, WTIP, XBP1, XPNPEP2, YAP1, YBX1, YBX3, YIPF2, YPEL5, YTHDC1, YWHAH, YWHAZ, ZBTB16, ZBTB38, ZC2HC1A, ZC3H12A, ZC3H13, ZCCHC24, ZCRB1, ZEB1, ZFAND1, ZFAND5, ZFHX3, ZFP36, ZFP36L1, ZFP36L2, ZFYVE21, ZNF106, ZNF331, ZNF385A, ZNF385D, ZNF423, ZNF462, ZNF593, ZNF703, ZNF706, ZYX

Column: jciinsight-7-153471-s113.xlsx-DEG_Analysis-Smooth_muscle_cells_DEG_analysis
Caption: Supplemental table 6
Genes (666): ABCA1, ABCA8, ACAN, ACAT2, ACTA1, ACTG1, ACTN1, ADAMTS8, ADGRE5, ADGRL3, ADIRF, AEBP1, AK1, AKR1A1, ALCAM, ALDH1B1, ANGPTL1, ANKH, ANKRD10, ANKRD28, ANKRD37, ANO1, ANPEP, ANTXR1, ANXA11, ANXA6, AOPEP, APOE, APP, ARF6, ARHGAP18, ARHGEF17, ARID1B, ARID5B, ARL5A, ARPC3, ARPC5, ARRDC2, ART4, ASAH1, ATF3, ATP13A3, ATP1B3, AXL, B3GALNT2, BACE2, BAG2, BAG3, BCAP29, BLOC1S1, BSDC1, BTF3, BTG1, BUD23, C1QB, C1QC, C1QTNF1, C1R, C1S, C5orf46, C7, C8orf82, CA3, CALD1, CALM2, CAMK2N1, CAMTA1, CAPZA2, CARS1, CASQ2, CAST, CAV2, CCDC107, CCDC80, CCM2, CCN1, CCN5, CCND2, CCNI, CCT8, CD109, CD151, CD164, CD200, CD44, CD46, CD59, CD63, CD69, CD83, CDC42EP3, CDH11, CDH2, CDK13, CDKN1A, CDV3, CEMIP, CFAP298, CFH, CFL2, CHD3, CHORDC1, CHPF, CHRDL1, CHST7, CHURC1, CLEC11A, CLEC3B, CLIC1, CLIP1, CLK3, CLMP, CLN5, CLTB, CLU, CMKLR1, CMTM6, CNBP, COL12A1, COL14A1, COL15A1, COL1A2, COL21A1, COL3A1, COL6A1, COL6A2, COL6A3, COL8A1, COX20, COX4I2, COX6A1, COX7A2, CPED1, CRABP2, CREB5, CREM, CRTAC1, CTNNB1, CTSS, CTSZ, CXCL12, CXCL8, CYB5R3, CYC1, CYCS, CYP4B1, CYTL1, DAAM1, DAPK3, DDAH2, DDR2, DDX5, DES, DHRS3, DMPK, DNAJA1, DNAJB4, DNAJB5, DNAJB6, DOK5, DPT, DST, DTX3, DUSP1, DYNLT1, ECM2, ECRG4, EDIL3, EFEMP1, EGFLAM, EGLN2, EIF1, EIF1AY, EIF2A, EIF4A2, EIF4G2, EIF5A, EIF5B, ELN, ELP5, EMP1, ENAH, EPAS1, ERG, ERG28, ERRFI1, ESAM, ESD, ETFRF1, ETS2, EVI2A, F10, F2R, FAM133B, FAM241A, FAP, FAU, FBLN5, FBP1, FBXL5, FCGR2A, FERMT2, FGF7, FGFR1, FHL2, FHL5, FILIP1, FKBP10, FNDC1, FOS, FOSB, FOSL2, FOXC1, FOXS1, FRMD4B, FRY, FSAF1, FXYD1, GABARAPL1, GADD45A, GADD45G, GALNT18, GAMT, GAP43, GAPDH, GAS6, GET1, GHITM, GINM1, GLIPR1, GLRX, GLUL, GNAQ, GNB2, GNG2, GNG5, GOLM1, GPM6B, GRAMD2B, GSN, GSTP1, GUCY1B1, GYG1, H2AZ1, HAPLN3, HAT1, HDGFL3, HEBP2, HIF3A, HLA-C, HMGB2, HNRNPA1L3, HNRNPDL, HOPX, HPF1, HSPA8, HSPB1, HSPB6, HSPB7, HTRA3, ID3, IDI1, IFI27, IFI44L, IFI6, IGFBP5, IGFBP7, IL17B, IL1B, IL33, IL34, ILK, INSIG1, INSR, INTS11, INTS6, ISLR, ITGA10, ITGA8, ITGB1, ITGBL1, JADE1, JCAD, JUN, KALRN, KCNE4, KCNMB1, KCNN4, KDELR3, KHDRBS1, KIAA0040, KIF5B, KLF10, KLF3, KLF4, KLF6, KRT14, KRT17, KRT18, KRT8, LAMA2, LAMP1, LAPTM5, LBR, LDB3, LDHB, LDLR, LDLRAD4, LGALS1, LGALS3BP, LMNA, LMO7, LMOD1, LOXL1, LPP, LRRFIP1, LTC4S, LUM, LY6E, LY96, MACF1, MAL, MAP1A, MAP1B, MAP1LC3A, MAP2K3, MAP3K7CL, MAP7D1, MARCHF2, MBNL1, MCAM, MCEE, MCFD2, MCM7, MCUB, MDK, MED21, MEDAG, MFAP5, MFGE8, MGST3, MICU2, MIDN, MINDY2, MKKS, MMP11, MMP14, MMP23B, MORF4L1, MORF4L2, MRNIP, MRPS6, MSRB3, MT-CYB, MT-ND1, MT-ND2, MT-ND5, MT1F, MT1M, MT1X, MTDH, MTHFD1L, MTREX, MX1, MXRA5, MXRA8, MYH11, MYL12A, MYO1D, MYOZ1, N4BP2L2, NDRG2, NDUFA5, NECTIN2, NENF, NEXN, NFKBIA, NIBAN1, NIPSNAP2, NKAPD1, NNMT, NPC2, NPM1, NPNT, NPTN, NR4A3, NRGN, NSA2, NSRP1, NT5E, NTM, NTRK2, OCIAD2, OFD1, OGA, OLFML2B, OSR1, PAXX, PCBP1, PCNP, PCSK7, PDE1A, PDE4D, PDGFD, PDLIM4, PDLIM5, PDLIM7, PFDN5, PHLDA1, PI16, PIK3IP1, PIK3R1, PIP4P2, PKM, PLA2G5, PLAAT3, PLAAT4, PLAT, PLEC, PLEKHA4, PLEKHO1, PLN, PLP2, PLPBP, PLPP3, PLXDC1, PLXDC2, PNRC1, PODNL1, PODXL, POLR1H, POMP, PPDPF, PPP1R12A, PPP1R14B, PPP2CA, PRELID1, PRELP, PRRX1, PRSS23, PRXL2C, PSMA4, PSMA7, PSMB6, PSMB8, PTGDS, PTGIS, PTMA, PTN, PTPA, PTPRS, PTTG1IP, RAB31, RAB32, RABGGTB, RAMAC, RAMP1, RANBP2, RAP1A, RASL11B, RASSF3, RCAN2, RCN2, RERGL, RGS16, RGS2, RHEB, RHOA, RHOB, RHOC, RNASEH2C, RNH1, RPL10, RPL10A, RPL12, RPL13A, RPL14, RPL15, RPL18, RPL18A, RPL21, RPL22, RPL23, RPL23A, RPL24, RPL27A, RPL29, RPL3, RPL31, RPL32, RPL35, RPL36A, RPL36AL, RPL37A, RPL4, RPL5, RPL6, RPL7, RPL7A, RPLP2, RPS10, RPS12, RPS15, RPS18, RPS19, RPS21, RPS24, RPS27, RPS28, RPS5, RPS7, RPSA, RRBP1, RSRC2, RTN4, S100A11, S100A13, S100A6, SACS, SAMD4A, SBDS, SCAMP1, SCARA5, SCG5, SEC14L2, SELENBP1, SEMA4B, SEPHS2, SEPTIN7, SERPINE2, SERPINF1, SERPING1, SFRP4, SFTPB, SGCA, SGCG, SGK1, SH3BGRL3, SHISA3, SKIL, SLC14A1, SLC25A4, SLC35A1, SLC39A14, SLMAP, SLPI, SLX9, SMAD7, SMARCE1, SMC4, SMDT1, SMOC2, SMTN, SNAI2, SNRPG, SNX3, SOD3, SON, SORBS1, SP100, SPARC, SPART, SPATS2L, SPON1, SPON2, SPOP, SPRYD3, SPTLC1, SQOR, SRM, SSB, STING1, SUB1, SUGCT, SUMO1, SUN2, SUSD5, SVEP1, SVIL, SYNM, SYT12, TAX1BP1, TBC1D1, TBX2, TC2N, TCEAL1, TCEAL2, TCEAL3, TCIM, TENT4B, TENT5A, TENT5B, TES, TFPI, TGFB1, TGFB1I1, TGFBR3, THBS2, THUMPD2, THY1, TIMP2, TIPARP, TLN1, TM4SF1, TM7SF3, TMED9, TMEM165, TMEM258, TMEM47, TMEM59, TMEM9, TMOD1, TMSB4X, TMT1A, TNC, TNFAIP3, TNFRSF11B, TNFRSF1A, TOB2, TPGS1, TPM1, TPM4, TPPP3, TRAPPC2B, TRIM22, TSC2, TSC22D1, TSHZ2, TSPAN8, TTLL7, TUBA1A, TUBB6, TUT4, TYROBP, UAP1, UBA2, UBC, UBE2B, UBE2D3, UBE2E3, UBE2H, UNC5B, UQCRFS1, USP53, VAMP2, VAPA, VCAM1, VPS29, WASHC3, WDR1, WEE1, WTAP, XAF1, YBX1, YBX3, YIPF2, YWHAH, ZBTB16, ZCCHC10, ZFAND2B, ZFP36, ZFP36L1, ZNF331, ZNF385D, ZNF703, ZYX

Column: jciinsight-7-153471-s114.xlsx-TF_CheA3-Unnamed_2
Caption: Supplemental table 7
Genes (33): AEBP1, ATF3, BNC2, EGR1, EPAS1, FOS, FOSB, FOSL2, FOXS1, HEYL, HIVEP1, JUN, JUNB, KLF6, KLF9, MEF2A, NFIC, OSR1, PRRX1, PRRX2, RBSN, TBX18, TCF12, TEAD1, TSC22D1, TWIST1, TWIST2, ZBED6, ZEB1, ZNF362, ZNF407, ZNF469, ZNF510
